Paper: PMC2567989
Gene lists read by software from the paper's tables and supplementary files (Rummagene). Names were converted to human gene symbols, whatever the organism studied; row order is not kept.

Column: 1471-2407-8-277-S1.xls-FNAB-FOS-14probes-Symbol
Caption: hierarchical clustering analysis was used to separate the relatively homogeneous clusters. As a result, **1**  Additional file 1DNA Microarray data of genes differentiating PRE and POST FNAB samples. Genes differentially expressed between PRE and POST FNABs in DNA microarray analysis  Click here for file
Genes (11): AKAP13 CDC42 COX7A2 CSRP2 CSTA FOS MEF2C SAT1 SLC25A20 UBE2Q2 VMP1
